Paper: PMC11870742
Gene lists read by software from the paper's tables and supplementary files (Rummagene). Names were converted to human gene symbols, whatever the organism studied; row order is not kept.

Column: jci-135-171948-s084.xlsx-PBO-A-Genes; jci-135-171948-s090.xlsx-Fig_4A-C-P_values_PBO-A
Genes (297): ACAD11, ADARB1, AGPAT1, ALDH7A1, AMMECR1, ANAPC5, ANKRD52, ANXA6, APPL1, ARHGAP32, ARHGDIA, ARHGEF18, ARID3B, ARID5A, ASB1, ASXL1, ATF5, ATXN7L3, AVL9, B4GALT1, BAG3, BAG4, BAHCC1, BCAP31, BCORL1, BEX3, BICRA, BICRAL, BMS1, BRD2, C1R, C5orf24, CAMK2N1, CAP2, CAVIN1, CCDC47, CCDC66, CCDC9, CCNB1IP1, CCNF, CD99L2, CDC25B, CDH2, CEP290, CHD4, CHD6, CHMP4A, CLASP1, CLTB, COG7, COL15A1, COX10, CREB3L2, CS, CTNNBL1, CYB5R3, DBNL, DDOST, DDX1, DHX16, DHX9, DLD, DLX3, DMAP1, DOCK1, DPYSL3, DUS3L, DUSP1, DVL2, EAPP, ENO1, EPC2, ERC1, EVI2B, EXOC3, EXPH5, F5, FAM114A2, FAM13B, FAM50A, FAM53C, FARSA, FBN1, FGFR1, FIP1L1, FLII, FNBP4, FTSJ1, G6PD, GADD45GIP1, GATAD2A, GATAD2B, GCNA, GLIPR1, GNAI2, GPATCH8, GREB1L, GRIA1, GRIN1, GRN, GTF2H1, H2AC17, H2BC5, HECTD1, HERC1, HGS, HIF1A, HNRNPR, HNRNPUL2, HSP90AB1, HSPA5, IKZF1, INO80D, IRF2BP2, ITPRIP, JMJD1C, JUNB, KANSL1, KCND1, KCTD17, KDM3A, KHSRP, KIAA1549, KIF1C, KIF27, KIF4A, KIRREL1, KMT2D, LARP4, LCA5, LDOC1, LEF1, LIMK2, LSR, LTBP2, LTBR, LYRM7, LYST, MAMLD1, MAN2A2, MAP3K10, MAP3K11, MAST3, MAZ, MCM6, ME2, MIA3, MLST8, MORF4L1, MRPL10, MRPS15, MTF1, MTMR1, MUC16, MYADM, MYC, MYH10, MYLK3, MYPOP, NAF1, NCOA1, NCOA7, NDUFB4, NDUFS7, NEDD4, NEK9, NEO1, NFAT5, NKRF, NPAT, NPM1, NR2F2, NRIP1, NT5C3A, NUDT1, PACS2, PAK2, PATL1, PAX5, PCYT1A, PDE1C, PFKP, PHF10, PJA1, PLAAT3, PLCB3, PLCG1, PLEKHG3, PNN, POLR1A, POLR2H, POMP, PPM1G, PRDM10, PRDX5, PRKD2, PSMC4, PSMF1, PTK2B, PTPN6, PTPRJ, PTPRS, PXN, QPCTL, R3HDM2, RABEP1, RANBP10, RAPGEF1, RBFOX2, RBM12, RBM26, RBM3, RBM42, RELCH, RETREG2, RNF166, RNF213, RORC, RPS6KA4, RRP1B, RTL8A, RUFY1, SACK1G, SART1, SCD, SEMA7A, SERPING1, SH2D2A, SH3PXD2B, SHISA4, SHMT1, SHMT2, SIGMAR1, SLC16A3, SLC27A3, SLC3A2, SLITRK5, SMARCA4, SMC1A, SNAI2, SORT1, SOS1, SPART, SPDL1, SPRED2, SRSF3, SSH2, STAM2, STAT4, STAT5B, STAU1, STMN1, STRIP1, STRN3, STT3B, STXBP2, SUGP1, SULT1B1, SUPT7L, SVIL, SYNE2, SYNJ2, TBC1D2B, TBL1X, TCF4, TCHP, TGOLN2, TGS1, TMED9, TNFRSF1B, TOMM22, TOP2A, TRAK2, TRERF1, TSN, TYROBP, UBE2H, UQCRQ, VPS13D, WDR6, WDR70, WIPF1, XPO1, YIPF5, YKT6, YWHAB, YWHAE, YY1, ZDHHC7, ZHX3, ZMIZ2, ZNF286A, ZNF335, ZNF451, ZNF579, ZNF688, ZNFX1

Column: jci-135-171948-s084.xlsx-PBO-NA-Genes; jci-135-171948-s090.xlsx-Fig_4A-C-P_values_PBO-NA
Genes (289): ACAD11, ADARB1, AGO1, AGPAT1, ALDH7A1, AMMECR1, ANAPC5, ANKRD52, ANXA6, APPL1, ARHGAP32, ARHGDIA, ARHGEF18, ARID3B, ARID5A, ASB1, ASXL1, ATF5, B4GALT1, BAG3, BAG4, BAHCC1, BANF1, BCAP31, BCORL1, BEX3, BICRA, BICRAL, BMS1, BRD2, C1R, C5orf24, CAMK2N1, CAP2, CAVIN1, CBX6, CCDC47, CCDC66, CCDC9, CCNB1IP1, CCNF, CD99L2, CDC25B, CDH2, CEP290, CHD4, CHD6, CHMP4A, CLASP1, CLTB, COG7, COL15A1, COX10, CTNNBL1, CTSA, CYB5R3, DBNL, DDOST, DDX1, DHX16, DHX9, DLX3, DMAP1, DNAJC11, DOCK1, DPYSL3, DUSP1, DUSP16, DVL2, EAPP, ENO1, EPC2, ERC1, EVI2B, EXPH5, F5, FAM114A2, FAM13B, FAM222B, FAM50A, FAM53C, FARSA, FIP1L1, FLII, FNBP4, FTSJ1, G6PD, GATAD2A, GATAD2B, GCNA, GFM1, GNAI2, GPATCH8, GREB1L, GRIA1, GRIN1, GRN, GTF2H1, H2AC17, H2BC5, HECTD1, HERC1, HGS, HIF1A, HNRNPR, HNRNPUL2, HSP90AB1, HSPA5, IKZF1, INO80D, IRF2BP2, ITGB4, ITPRIP, JMJD1C, JUNB, KANSL1, KCND1, KCTD17, KDM3A, KHSRP, KIAA1549, KIF1C, KIF27, KIF4A, KMT2D, LCA5, LEF1, LIMK2, LSR, LTBP2, LYRM7, MAMLD1, MAN1A2, MAN2A2, MAP3K10, MAP3K11, MAST3, MAZ, MCM6, ME2, MIA3, MLST8, MORF4L1, MRPS15, MTF1, MTMR1, MUC16, MYADM, MYC, MYLK3, MYPOP, NAF1, NCOA1, NCOA7, NDUFB4, NDUFS7, NEDD4, NEK9, NEO1, NFAT5, NKRF, NPAT, NPM1, NR2C2, NR2F2, NRIP1, NT5C3A, NUDCD3, NUDT1, PACS2, PAK2, PATL1, PAX5, PCDHB14, PCDHGA7, PDE1C, PFKP, PHF10, PLCB3, PLCG1, PLEKHG3, POLR1A, POMP, PPIL3, PPM1G, PPP3CA, PRDX5, PRKD2, PSMC4, PSMF1, PTK2B, PTPN6, PTPRJ, PTPRS, PXN, QPCTL, R3HCC1L, R3HDM2, RABEP1, RANBP10, RAPGEF1, RBFOX2, RBM12, RBM26, RBM3, RBM42, RELCH, RETREG2, RNF166, RNF213, RPL10A, RPS6KA4, RRP1B, RTL8A, RUFY1, SACK1G, SART1, SCD, SERPING1, SH2D2A, SH3PXD2B, SHISA4, SHMT1, SHMT2, SIGMAR1, SKA2, SLC16A3, SLC27A3, SLC3A2, SLITRK5, SMARCA4, SMC1A, SNAI2, SORT1, SOS1, SPART, SPDL1, SPRED2, SRSF3, SSH2, STAM2, STAT5B, STAU1, STMN1, STRIP1, STRN3, STT3B, STXBP2, SUGP1, SULT1B1, SUMF2, SUPT7L, SVIL, SYAP1, SYNE2, SYNJ2, TBC1D2B, TBL1X, TCF4, TCHP, TGOLN2, TGS1, TLN2, TMED9, TNFRSF1B, TOMM22, TOP2A, TRAK2, TRERF1, TSHZ1, TSN, TYROBP, UBE2H, UQCRQ, VPS13D, WDR6, WDR70, WIPF1, YKT6, YWHAE, ZDHHC7, ZHX3, ZMIZ2, ZNF275, ZNF286A, ZNF335, ZNF579, ZNF688, ZNFX1

Column: jci-135-171948-s084.xlsx-RNF-A-Genes; jci-135-171948-s090.xlsx-Fig_4A-C-P_values_RNF-A
Genes (303): ACAD11, ADARB1, AGPAT1, ALDH7A1, AMMECR1, ANAPC5, ANKRD52, ANXA6, APPL1, ARHGAP32, ARHGDIA, ARHGEF18, ARID3B, ARID5A, ASB1, ASXL1, ATF5, ATXN7L3, AVL9, BAG3, BAG4, BAHCC1, BANF1, BCAP31, BCORL1, BEX3, BICRA, BICRAL, BMS1, BRD2, C5orf24, CAP2, CAVIN1, CBX6, CCDC47, CCDC66, CCDC9, CCNB1IP1, CCNF, CD99L2, CDC25B, CDH2, CEP290, CHD4, CHD6, CHMP4A, CLASP1, CLTB, COL15A1, CREB3L2, CS, CTNNBL1, CTSA, CYB5R3, DBNL, DDOST, DDX1, DHX16, DHX9, DLD, DLX3, DMAP1, DNAJC11, DOCK1, DPYSL3, DUS3L, DUSP1, DUSP16, DVL2, EAPP, ENO1, EPC2, ERC1, EVI2B, EXOC3, EXPH5, F5, FAM114A2, FAM222B, FAM50A, FAM53C, FARSA, FBN1, FDPS, FGFR1, FIP1L1, FLII, FNBP4, G6PD, GADD45GIP1, GATAD2A, GATAD2B, GCNA, GFM1, GNAI2, GPATCH8, GRIA1, GRIN1, GRN, GTF2H1, H2BC5, HECTD1, HERC1, HGS, HIF1A, HNRNPR, HNRNPUL2, HSP90AB1, HSPA5, IKZF1, INO80D, IRF2BP2, ITGB4, ITPRIP, JMJD1C, JUNB, KANSL1, KCND1, KCTD17, KDM3A, KHSRP, KIAA1549, KIF1C, KIF27, KIF4A, KIRREL1, KLHL5, KMT2D, LAMTOR4, LCA5, LDOC1, LEF1, LSR, LTBP2, LTBR, LYRM7, LYST, MAMLD1, MAN1A2, MAN2A2, MAP3K10, MAP3K11, MAST3, MAZ, ME2, MIA3, MLST8, MMP25, MORF4L1, MRPL10, MRPS15, MTF1, MTMR1, MUC16, MYADM, MYC, MYLK3, MYPOP, NAF1, NCOA1, NCOA7, NDUFB4, NDUFS7, NEDD4, NEK9, NEO1, NFAT5, NKRF, NOL10, NPAT, NPM1, NR2C2, NR2F2, NRIP1, NT5C3A, NUDT1, PAK2, PATL1, PAX5, PCDHB14, PCYT1A, PDE1C, PFKP, PHF10, PJA1, PLAAT3, PLCB3, PLCG1, PLEKHG3, PNN, POLR1A, POLR2H, POLR3C, PPIL3, PPP3CA, PRDM10, PRDX5, PRKD2, PSMC4, PSMF1, PTK2B, PTPN6, PTPRJ, PTPRS, PXN, QPCTL, R3HCC1L, R3HDM2, RABEP1, RANBP10, RAPGEF1, RBFOX2, RBM12, RBM26, RBM3, RBM42, RELCH, RETREG2, RNF166, RNF213, RORC, RPL10A, RPS6KA4, RRP1B, RTL8A, RUFY1, RUFY3, SACK1G, SART1, SCD, SEMA7A, SERPING1, SH2D2A, SH3PXD2B, SHISA4, SHMT1, SHMT2, SIGMAR1, SKA2, SLC16A3, SLC27A3, SLC3A2, SMARCA4, SMC1A, SNAI2, SORT1, SOS1, SPART, SPDL1, SPRED2, SRSF3, SSH2, STAT4, STAT5B, STAU1, STMN1, STRN3, STT3B, STXBP2, SUGP1, SULT1B1, SUMF2, SUPT7L, SVIL, SYAP1, SYNE2, SYNJ2, TBC1D2B, TBL1X, TCF4, TCHP, TGOLN2, TGS1, TLN2, TNFRSF1B, TOMM22, TOP2A, TRAK2, TRERF1, TSHZ1, TSN, TYROBP, UBE2H, UQCRQ, VPS13D, WDR6, WDR70, WIPF1, XPO1, YIPF5, YKT6, YWHAB, YWHAE, YY1, ZDHHC7, ZHX3, ZMIZ2, ZNF275, ZNF286A, ZNF335, ZNF451, ZNF579, ZNF688

Column: jci-135-171948-s084.xlsx-RNF-NA-Genes; jci-135-171948-s090.xlsx-Fig_4A-C-P_Values_RNF-NA
Genes (285): ADARB1, AGO1, AGPAT1, ALDH7A1, ANAPC5, ANKRD52, ARHGAP32, ARHGDIA, ARHGEF18, ARID3B, ARID5A, ASB1, ASXL1, ATF5, ATXN7L3, AVL9, BAG3, BAHCC1, BCAP31, BCORL1, BEX3, BICRA, BICRAL, BMS1, BRD2, C5orf24, CACNG7, CAMK2N1, CAP2, CAVIN1, CBX6, CCDC47, CCDC66, CCDC9, CCNB1IP1, CCNF, CD99L2, CDC25B, CDH2, CEP290, CHD4, CHD6, CHMP4A, CLASP1, CLTB, COG7, COL15A1, COX10, CS, CTNNBL1, CTSA, CYB5R3, DBNL, DDOST, DDX1, DHX9, DLD, DLX3, DMAP1, DNAJC11, DOCK1, DPYSL3, DUS3L, DUSP1, DUSP16, DVL2, EAPP, ENO1, ERC1, EVI2B, EXOC3, EXPH5, F5, FAM114A2, FAM13B, FAM222B, FAM50A, FAM53C, FARSA, FBN1, FDPS, FIP1L1, FLII, FNBP4, G6PD, GADD45GIP1, GATAD2A, GATAD2B, GFM1, GPATCH8, GREB1L, GRIA1, GRIN1, GRN, GTF2H1, H2AC17, H2BC5, HECTD1, HERC1, HGS, HIF1A, HNRNPR, HNRNPUL2, HSP90AB1, HSPA5, IKZF1, INO80D, IRF2BP2, ITGB4, JMJD1C, JUNB, KANSL1, KCND1, KCTD17, KDM3A, KHSRP, KIAA1549, KIF1C, KIF27, KIF4A, KIRREL1, KLHL5, KMT2D, LAMTOR4, LARP4, LEF1, LIMK2, LSR, LTBP2, LYRM7, LYST, MAMLD1, MAN1A2, MAN2A2, MAP3K11, MAZ, MCM6, ME2, MIA3, MLST8, MMP25, MORF4L1, MRPS15, MTF1, MTMR1, MUC16, MYADM, MYC, MYH10, MYLK3, NAF1, NCOA1, NDUFB4, NDUFS7, NEDD4, NEK9, NEO1, NFAT5, NKRF, NOL10, NPAT, NPM1, NR2C2, NR2F2, NRIP1, NT5C3A, NUDCD3, NUDT1, PACS2, PATL1, PAX5, PCDHB14, PCDHGA7, PCYT1A, PDE1C, PHF10, PJA1, PLAAT3, PLCB3, PLCG1, PLEKHG3, PNN, POLR1A, POMP, PPP3CA, PRDM10, PRDX5, PRKD2, PSMC4, PSMF1, PTPN6, PTPRJ, PTPRS, PXN, R3HCC1L, R3HDM2, RABEP1, RANBP10, RAPGEF1, RBFOX2, RBM12, RBM26, RBM3, RBM42, RELCH, RETREG2, RNF166, RNF213, RORC, RPS6KA4, RRP1B, RTL8A, RUFY1, RUFY3, SACK1G, SART1, SCD, SEMA7A, SERPING1, SH2D2A, SH3PXD2B, SHISA4, SIGMAR1, SKA2, SLC16A3, SLC16A9, SLC27A3, SLC3A2, SLITRK5, SMARCA4, SMC1A, SNAI2, SORT1, SOS1, SPART, SPDL1, SPRED2, SRSF3, SSH2, STAM2, STAT5B, STAU1, STMN1, STRIP1, STRN3, SUGP1, SULT1B1, SUMF2, SUPT7L, SVIL, SYAP1, SYNE2, SYNJ2, TBC1D2B, TBL1X, TCF4, TCHP, TGOLN2, TGS1, TLN2, TMED9, TNFRSF1B, TOP2A, TRAK2, TRERF1, TSHZ1, TYROBP, UBE2H, UQCRQ, VPS13D, WDR6, WDR70, WIPF1, YKT6, YWHAE, YY1, ZDHHC7, ZHX3, ZMIZ2, ZNF275, ZNF286A, ZNF335, ZNF451, ZNF579, ZNF688

Column: jci-135-171948-s086.xlsx-CIS-all_enriched_antigens-Unnamed_0
Genes (330): ACAD11, ADARB1, AGO1, AGPAT1, ALDH7A1, AMMECR1, ANAPC5, ANKRD52, ANXA6, APPL1, ARHGAP32, ARHGDIA, ARHGEF18, ARID3B, ARID5A, ASB1, ASXL1, ATF5, ATXN7L3, AVL9, B4GALT1, BAG3, BAG4, BAHCC1, BANF1, BCAP31, BCORL1, BEX3, BICRA, BICRAL, BMS1, BRD2, C1R, C5orf24, CACNG7, CAMK2N1, CAP2, CAVIN1, CBX6, CCDC47, CCDC66, CCDC9, CCNB1IP1, CCNF, CD99L2, CDC25B, CDH2, CEP290, CHD4, CHD6, CHMP4A, CLASP1, CLTB, COG7, COL15A1, COX10, CREB3L2, CS, CTNNBL1, CTSA, CYB5R3, DBNL, DDOST, DDX1, DHX16, DHX9, DLD, DLX3, DMAP1, DNAJC11, DOCK1, DPYSL3, DUS3L, DUSP1, DUSP16, DVL2, EAPP, ENO1, EPC2, ERC1, EVI2B, EXOC3, EXPH5, F5, FAM114A2, FAM13B, FAM222B, FAM50A, FAM53C, FARSA, FBN1, FDPS, FGFR1, FIP1L1, FLII, FNBP4, FTSJ1, G6PD, GADD45GIP1, GATAD2A, GATAD2B, GCNA, GFM1, GLIPR1, GNAI2, GPATCH8, GREB1L, GRIA1, GRIN1, GRN, GTF2H1, H2AC17, H2BC5, HECTD1, HERC1, HGS, HIF1A, HNRNPR, HNRNPUL2, HSP90AB1, HSPA5, IKZF1, INO80D, IRF2BP2, ITGB4, ITPRIP, JMJD1C, JUNB, KANSL1, KCND1, KCTD17, KDM3A, KHSRP, KIAA1549, KIF1C, KIF27, KIF4A, KIRREL1, KLHL5, KMT2D, LAMTOR4, LARP4, LCA5, LDOC1, LEF1, LIMK2, LSR, LTBP2, LTBR, LYRM7, LYST, MAMLD1, MAN1A2, MAN2A2, MAP3K10, MAP3K11, MAST3, MAZ, MCM6, ME2, MIA3, MLST8, MMP25, MORF4L1, MRPL10, MRPS15, MTF1, MTMR1, MUC16, MYADM, MYC, MYH10, MYLK3, MYPOP, NAF1, NCOA1, NCOA7, NDUFB4, NDUFS7, NEDD4, NEK9, NEO1, NFAT5, NKRF, NOL10, NPAT, NPM1, NR2C2, NR2F2, NRIP1, NT5C3A, NUDCD3, NUDT1, PACS2, PAK2, PATL1, PAX5, PCDHB14, PCDHGA7, PCYT1A, PDE1C, PFKP, PHF10, PJA1, PLAAT3, PLCB3, PLCG1, PLEKHG3, PNN, POLR1A, POLR2H, POLR3C, POMP, PPIL3, PPM1G, PPP3CA, PRDM10, PRDX5, PRKD2, PSMC4, PSMF1, PTK2B, PTPN6, PTPRJ, PTPRS, PXN, QPCTL, R3HCC1L, R3HDM2, RABEP1, RANBP10, RAPGEF1, RBFOX2, RBM12, RBM26, RBM3, RBM42, RELCH, RETREG2, RNF166, RNF213, RORC, RPL10A, RPS6KA4, RRP1B, RTL8A, RUFY1, RUFY3, SACK1G, SART1, SCD, SEMA7A, SERPING1, SH2D2A, SH3PXD2B, SHISA4, SHMT1, SHMT2, SIGMAR1, SKA2, SLC16A3, SLC16A9, SLC27A3, SLC3A2, SLITRK5, SMARCA4, SMC1A, SNAI2, SORT1, SOS1, SPART, SPDL1, SPRED2, SRSF3, SSH2, STAM2, STAT4, STAT5B, STAU1, STMN1, STRIP1, STRN3, STT3B, STXBP2, SUGP1, SULT1B1, SUMF2, SUPT7L, SVIL, SYAP1, SYNE2, SYNJ2, TBC1D2B, TBL1X, TCF4, TCHP, TGOLN2, TGS1, TLN2, TMED9, TNFRSF1B, TOMM22, TOP2A, TRAK2, TRERF1, TSHZ1, TSN, TYROBP, UBE2H, UQCRQ, VPS13D, WDR6, WDR70, WIPF1, XPO1, YIPF5, YKT6, YWHAB, YWHAE, YY1, ZDHHC7, ZHX3, ZMIZ2, ZNF275, ZNF286A, ZNF335, ZNF451, ZNF579, ZNF688, ZNFX1

Column: jci-135-171948-s087.xlsx-CIS-all-Protein; jci-135-171948-s090.xlsx-Fig_3E-Protein
Genes (146): ADARB1, ALDH7A1, ANKRD52, ARHGAP32, ARHGDIA, ARHGEF18, ARID5A, ASB1, ASXL1, ATXN7L3, AVL9, BAG3, BCAP31, BCORL1, BICRA, BMS1, BRD2, CAP2, CBX6, CCDC47, CCDC9, CCNF, CD99L2, CHD4, CHD6, CHMP4A, CLASP1, CLTB, COX10, DBNL, DDOST, DHX9, DNAJC11, DOCK1, DPYSL3, EAPP, ENO1, ERC1, EVI2B, EXPH5, F5, FAM50A, FAM53C, FIP1L1, FLII, FNBP4, G6PD, GATAD2A, GATAD2B, GPATCH8, HECTD1, HERC1, HGS, HIF1A, HSP90AB1, HSPA5, INO80D, IRF2BP2, JMJD1C, JUNB, KANSL1, KCTD17, KHSRP, KIF1C, KIRREL1, KMT2D, LSR, MAMLD1, MAN2A2, MAP3K11, MIA3, MLST8, MORF4L1, MTF1, MUC16, MYADM, MYC, NAF1, NCOA1, NDUFB4, NEDD4, NEO1, NFAT5, NKRF, NPAT, NPM1, NR2F2, NRIP1, NT5C3A, NUDT1, PATL1, PLCB3, PLCG1, POLR1A, PRDX5, PRKD2, PTPRJ, PTPRS, PXN, R3HDM2, RABEP1, RANBP10, RAPGEF1, RBFOX2, RBM12, RBM26, RBM42, RNF166, RNF213, RRP1B, SACK1G, SART1, SCD, SH3PXD2B, SIGMAR1, SLC3A2, SMARCA4, SMC1A, SORT1, SOS1, SRSF3, SSH2, STAT5B, STAU1, SVIL, SYNE2, SYNJ2, TBC1D2B, TCHP, TGOLN2, TOP2A, TRAK2, TRERF1, UBE2H, UQCRQ, VPS13D, WDR6, WDR70, YKT6, YWHAE, ZDHHC7, ZHX3, ZMIZ2, ZNF335, ZNF579, ZNF688

Column: jci-135-171948-s087.xlsx-RNF-A-Protein; jci-135-171948-s090.xlsx-Fig4J-Protein
Genes (32): ACAD11, APPL1, ARHGAP32, ARHGDIA, AVL9, CCDC9, CD99L2, CHD4, CHD6, CHMP4A, DBNL, DOCK1, DPYSL3, EAPP, EPC2, ERC1, HECTD1, HERC1, HGS, HSPA5, INO80D, JMJD1C, KMT2D, MAST3, MORF4L1, NKRF, PAK2, RABEP1, SCD, SH3PXD2B, YIPF5, ZHX3

Column: jci-135-171948-s087.xlsx-RNF-NA-Protein; jci-135-171948-s090.xlsx-Fig4K-Protein
Genes (16): CBX6, CCDC47, COG7, EVI2B, GATAD2B, GPATCH8, JUNB, NR2C2, POLR1A, POMP, R3HDM2, SLC3A2, SPRED2, STAU1, YKT6, YWHAE

Column: jci-135-171948-s087.xlsx-PBO-NA-Protein; jci-135-171948-s090.xlsx-Fig4I-Protein
Genes (33): ALDH7A1, BANF1, BRD2, CBX6, CCDC47, CD99L2, CTSA, DDX1, DNAJC11, FAM50A, GFM1, HSP90AB1, INO80D, ITPRIP, KDM3A, KIF27, MORF4L1, NPM1, NUDCD3, PPIL3, PRKD2, R3HCC1L, RPL10A, RRP1B, SART1, SOS1, SSH2, STMN1, SYAP1, TCHP, TLN2, TOP2A, TSHZ1

Column: jci-135-171948-s087.xlsx-PBO-A-Protein; jci-135-171948-s090.xlsx-Fig4H-Protein
Genes (28): ARHGAP32, ATXN7L3, BICRA, CCDC9, CS, DLD, DUS3L, FIP1L1, FLII, GPATCH8, HERC1, KIF1C, LTBR, LYRM7, MUC16, NKRF, PLCB3, POLR1A, POLR2H, PTPRS, PXN, SCD, SORT1, SPDL1, TGS1, TRERF1, UBE2H, YIPF5

Column: jci-135-171948-s088.xlsx-Cellular_locations-Column1; jci-135-171948-s090.xlsx-Table_1-Genes
Genes (166): ADARB1, ALDH7A1, ANKRD52, ARHGAP32, ARHGDIA, ARHGEF18, ARID5A, ASB1, ASXL1, ATF5, ATXN7L3, AVL9, BAG3, BAHCC1, BCAP31, BCORL1, BICRA, BMS1, BRD2, C5orf24, CAP2, CBX6, CCDC47, CCDC9, CCNB1IP1, CCNF, CD99L2, CDH2, CHD4, CHD6, CHMP4A, CLASP1, CLTB, COX10, DBNL, DDOST, DHX9, DNAJC11, DOCK1, DPYSL3, DUSP1, EAPP, ENO1, ERC1, EVI2B, EXPH5, F5, FAM50A, FAM53C, FIP1L1, FLII, FNBP4, G6PD, GATAD2A, GATAD2B, GPATCH8, GRIA1, GRIN1, HECTD1, HERC1, HGS, HIF1A, HSP90AB1, HSPA5, INO80D, IRF2BP2, JMJD1C, JUNB, KANSL1, KCTD17, KHSRP, KIF1C, KIRREL1, KMT2D, LSR, MAMLD1, MAN2A2, MAP3K11, MIA3, MLST8, MORF4L1, MTF1, MUC16, MYADM, MYC, MYLK3, NAF1, NCOA1, NDUFB4, NEDD4, NEO1, NFAT5, NKRF, NPAT, NPM1, NR2F2, NRIP1, NT5C3A, NUDT1, PATL1, PAX5, PLCB3, PLCG1, POLR1A, PRDX5, PRKD2, PTPRJ, PTPRS, PXN, R3HDM2, RABEP1, RANBP10, RAPGEF1, RBFOX2, RBM12, RBM26, RBM42, RNF166, RNF213, RRP1B, RTL8A, SACK1G, SART1, SCD, SH3PXD2B, SHISA4, SIGMAR1, SLC3A2, SMARCA4, SMC1A, SNAI2, SORT1, SOS1, SPART, SRSF3, SSH2, STAT5B, STAU1, SVIL, SYNE2, SYNJ2, TBC1D2B, TBL1X, TCF4, TCHP, TGOLN2, TNFRSF1B, TOP2A, TRAK2, TRERF1, TYROBP, UBE2H, UQCRQ, VPS13D, WDR6, WDR70, WIPF1, YKT6, YWHAE, ZDHHC7, ZHX3, ZMIZ2, ZNF286A, ZNF335, ZNF579, ZNF688
